Source: Rummagene, which extracts columns of genes from supplementary tables. Genes are given as human symbols even where the study used another organism, and not in the table's order.

Genes (45): ADNP, ANAPC1, ANK2, ARHGEF5, ARID1B, BOLA2, CD8B, CFC1, CHD8, CHRNA7, CORO1A, DSCAM, DUSP22, DYRK1A, FCGR1A, FRMPD2, GPRIN2, GRIN2B, GTF2H2, GTF2I, GTF2IRD2, H2BC18, HYDIN, KANSL1, KDM6B, NAIP, NCF1, NOTCH2, NPY4R, NRXN1, NRXN2, NRXN3, OCLN, OR2A1, POGZ, PTPN20, RBM8A, ROCK1, SERF1A, SLX1A, SMN1, SRGAP2, TCAF1, TCAF2, ZNF322
Column: supp_gr.237610.118_Supplemental_Tables.xlsx-Table_S1-Unnamed_3
Caption: Supplemental Material

Genes (16): ARHGEF5, BOLA2, CD8B, CHRNA7, CORO1A, FCGR1A, FRMPD2, GTF2I, GTF2IRD2, HYDIN, NCF4, NOTCH2, PTPN20, ROCK1, SLX1A, SRGAP2
Column: supp_gr.237610.118_Supplemental_Tables.xlsx-Table_S6-Table_S6_Analyzed_gene_set
Caption: Supplemental Material

Genes (35): ARHGAP11A, ARHGAP11B, ARHGEF35, ARHGEF5, BOLA2, BOLA2B, CD8B, CD8B2, CHRFAM7A, CHRNA7, CORO1A, FCGR1A, FRMPD2, GPHRA, GPHRB, GTF2I, GTF2IRD2, GTF2IRD2B, HYDIN, NCF1, NOTCH2, NOTCH2NLB, NOTCH2NLC, NOTCH2NLR, PTPN20, ROCK1, RUMY1, RUMY2, RUMY3, RUMY4, SLX1A, SLX1B, SRGAP2, SRGAP2B, SRGAP2C
Column: supp_gr.237610.118_Supplemental_Tables.xlsx-Table_S6-Unnamed_1
Caption: Supplemental Material

Genes (8): NBPF10, NBPF12, NBPF14, NBPF26, OR2A7, SCG5, SULT1A3, SULT1A4
Column: supp_gr.237610.118_Supplemental_Tables.xlsx-Table_S6-Unnamed_6
Caption: Supplemental Material

Genes (10): ARHGAP11A, ARHGEF5, CHRNA7, FRMPD2, GTF2I, HYDIN, NOTCH2, PTPN20, ROCK1, SRGAP2
Column: supp_gr.237610.118_Supplemental_Tables.xlsx-Table_S7-Table_S7_Fusions_vs_truncations_in_3_truncated_genes
Caption: Supplemental Material

Paper: PMC6169893
